Paper: PMC11463700
Gene lists read by software from the paper's tables and supplementary files (Rummagene). Names were converted to human gene symbols, whatever the organism studied; row order is not kept.

Column: SC-015-D4SC05928J-s002.pdf-0-S2
Genes (9): RPS16, RPS25, RPS24, RPS23, RPS26, RPS5, RPS17, RPS15, RPS18
